Paper: PMC7082118
Gene lists read by software from the paper's tables and supplementary files (Rummagene). Names were converted to human gene symbols, whatever the organism studied; row order is not kept.

Column: oncotarget-11-943-s002.xlsx-404_Nonmutant_Kinase-Binding_affinity_of_quizartinib_AC886_and_other_FLT3_inhibitors_to_all_404_nonmutant_kinases
Genes (380): AAK1 ABL1 ABL2 ACVR1 ACVR1B ACVR2A ACVR2B ACVRL1 AKT1 AKT2 AKT3 ALK ANKK1 AURKA AURKB AURKC AXL BLK BMP2K BMPR1A BMPR1B BMPR2 BMX BRAF BRSK1 BRSK2 BTK BUB1 CAMK1 CAMK1D CAMK1G CAMK2A CAMK2B CAMK2D CAMK2G CAMK4 CAMKK1 CAMKK2 CASK CDC42BPA CDC42BPB CDC42BPG CDK1 CDK10 CDK11A CDK11B CDK12 CDK13 CDK14 CDK15 CDK16 CDK17 CDK18 CDK2 CDK20 CDK3 CDK4 CDK5 CDK6 CDK7 CDK8 CDK9 CDKL1 CDKL2 CDKL3 CDKL5 CHEK1 CHEK2 CHUK CILK1 CIT CLK1 CLK2 CLK3 CLK4 COQ8A COQ8B CSF1R CSK CSNK1A1 CSNK1A1L CSNK1D CSNK1E CSNK1G1 CSNK1G2 CSNK1G3 CSNK2A1 CSNK2A2 DAPK1 DAPK2 DAPK3 DCLK1 DCLK2 DCLK3 DDR1 DDR2 DMPK DSTYK DYRK1A DYRK1B DYRK2 EGFR EIF2AK1 EIF2AK2 EIF2AK4 EPHA1 EPHA2 EPHA3 EPHA4 EPHA5 EPHA6 EPHA7 EPHA8 EPHB1 EPHB2 EPHB3 EPHB4 EPHB6 ERBB2 ERBB3 ERBB4 ERN1 FER FES FGFR1 FGFR2 FGFR3 FGFR4 FGR FLT1 FLT3 FLT4 FRK FYN GAK GRK1 GRK2 GRK3 GRK4 GRK7 GSK3A GSK3B HASPIN HCK HIPK1 HIPK2 HIPK3 HIPK4 HUNK IGF1R IKBKB IKBKE INSR INSRR IRAK1 IRAK2 IRAK3 IRAK4 ITK JAK1 JAK2 JAK3 KDR KIT LATS1 LATS2 LCK LIMK1 LIMK2 LRRK2 LTK LYN MAK MAP2K1 MAP2K2 MAP2K3 MAP2K4 MAP2K5 MAP2K6 MAP2K7 MAP3K1 MAP3K10 MAP3K11 MAP3K13 MAP3K15 MAP3K19 MAP3K2 MAP3K20 MAP3K3 MAP3K4 MAP3K5 MAP3K6 MAP3K9 MAP4K1 MAP4K2 MAP4K3 MAP4K4 MAP4K5 MAPK1 MAPK10 MAPK15 MAPK3 MAPK7 MAPK8 MAPK9 MAPKAPK2 MAPKAPK5 MARK1 MARK2 MARK3 MARK4 MAST1 MATK MELK MERTK MET MINK1 MKNK1 MKNK2 MLKL MST1 MST1R MTOR MUSK MYLK MYLK2 MYLK4 MYO3A MYO3B NEK1 NEK10 NEK11 NEK2 NEK3 NEK4 NEK5 NEK6 NEK7 NEK9 NIM1K NLK NTRK1 NTRK2 NTRK3 NUAK1 NUAK2 OSR1 PAK1 PAK2 PAK3 PAK4 PAK5 PAK6 PASK PDGFRA PDGFRB PDPK1 PHKG1 PHKG2 PI4KB PIK3C2B PIK3C2G PIK3C3 PIK3CA PIK3CB PIK3CD PIK3CG PIKFYVE PIM1 PIM2 PIM3 PIP4K2B PIP4K2C PIP5K1A PIP5K1C PKMYT1 PKN1 PKN2 PLK1 PLK2 PLK3 PLK4 PRKCD PRKCE PRKCH PRKCI PRKCQ PRKD1 PRKD2 PRKD3 PRKG1 PRKG2 PRKX PTK2 PTK2B PTK6 RAF1 RET RIOK1 RIOK2 RIOK3 RIPK1 RIPK2 RIPK3 RIPK4 ROCK1 ROCK2 ROS1 RPS6KA1 RPS6KA2 RPS6KA3 RPS6KA4 RPS6KA5 RPS6KA6 RPS6KB1 SBK1 SGK1 SGK2 SGK3 SIK2 SIK3 SLK SNRK SRC SRMS SRPK1 SRPK2 SRPK3 STK10 STK11 STK16 STK17A STK17B STK24 STK25 STK26 STK3 STK32A STK32B STK32C STK33 STK35 STK36 STK38L STK39 SYK TAOK1 TAOK2 TAOK3 TBK1 TEC TEK TESK1 TGFBR1 TGFBR2 TIE1 TLK1 TLK2 TNIK TNK1 TNK2 TNNI3K TRPM6 TSSK1B TSSK3 TTK TXK TYK2 TYRO3 ULK1 ULK2 ULK3 VRK2 WEE1 WEE2 WNK1 WNK2 WNK3 WNK4 ZAP70

Column: oncotarget-11-943-s002.xlsx-404_Nonmutant_Kinase-Unnamed_1
Genes (398): AAK1 ABL1 ABL2 ACVR1 ACVR1B ACVR2A ACVR2B ACVRL1 AKT1 AKT2 AKT3 ALK ANKK1 AURKA AURKB AURKC AXL BLK BMP2K BMPR1A BMPR1B BMPR2 BMX BRAF BRSK1 BRSK2 BTK BUB1 CAMK1 CAMK1D CAMK1G CAMK2A CAMK2B CAMK2D CAMK2G CAMK4 CAMKK1 CAMKK2 CASK CDC42BPA CDC42BPB CDC42BPG CDK1 CDK10 CDK11A CDK11B CDK12 CDK13 CDK14 CDK15 CDK16 CDK17 CDK18 CDK19 CDK2 CDK20 CDK3 CDK4 CDK5 CDK6 CDK7 CDK8 CDK9 CDKL1 CDKL2 CDKL3 CDKL5 CHEK1 CHEK2 CHUK CILK1 CIT CLK1 CLK2 CLK3 CLK4 COQ8A COQ8B CSF1R CSK CSNK1A1 CSNK1A1L CSNK1D CSNK1E CSNK1G1 CSNK1G2 CSNK1G3 CSNK2A1 CSNK2A2 DAPK1 DAPK2 DAPK3 DCLK1 DCLK2 DCLK3 DDR1 DDR2 DMPK DSTYK DYRK1A DYRK1B DYRK2 EGFR EIF2AK1 EIF2AK2 EIF2AK4 EPHA1 EPHA2 EPHA3 EPHA4 EPHA5 EPHA6 EPHA7 EPHA8 EPHB1 EPHB2 EPHB3 EPHB4 EPHB6 ERBB2 ERBB3 ERBB4 ERN1 FER FES FGFR1 FGFR2 FGFR3 FGFR4 FGR FLT1 FLT3 FLT4 FRK FYN GAK GRK1 GRK2 GRK3 GRK4 GRK7 GSK3A GSK3B HASPIN HCK HIPK1 HIPK2 HIPK3 HIPK4 HUNK IGF1R IKBKB IKBKE INSR INSRR IRAK1 IRAK2 IRAK3 IRAK4 ITK JAK1 JAK2 JAK3 KDR KIT LATS1 LATS2 LCK LIMK1 LIMK2 LRRK2 LTK LYN MAK MAP2K1 MAP2K2 MAP2K3 MAP2K4 MAP2K5 MAP2K6 MAP2K7 MAP3K1 MAP3K10 MAP3K11 MAP3K12 MAP3K13 MAP3K14 MAP3K15 MAP3K19 MAP3K2 MAP3K20 MAP3K3 MAP3K4 MAP3K5 MAP3K6 MAP3K7 MAP3K9 MAP4K1 MAP4K2 MAP4K3 MAP4K4 MAP4K5 MAPK1 MAPK10 MAPK11 MAPK12 MAPK13 MAPK14 MAPK15 MAPK3 MAPK4 MAPK6 MAPK7 MAPK8 MAPK9 MAPKAPK2 MAPKAPK5 MARK1 MARK2 MARK3 MARK4 MAST1 MATK MELK MERTK MET MINK1 MKNK1 MKNK2 MLKL MST1R MTOR MUSK MYLK MYLK2 MYLK3 MYLK4 MYO3A MYO3B NEK1 NEK10 NEK11 NEK2 NEK3 NEK4 NEK5 NEK6 NEK7 NEK9 NLK NTRK1 NTRK2 NTRK3 NUAK1 NUAK2 OXSR1 PAK1 PAK2 PAK3 PAK4 PAK5 PAK6 PASK PDGFRA PDGFRB PDPK1 PHKG1 PHKG2 PI4KB PIK3C2B PIK3C2G PIK3C3 PIK3CA PIK3CB PIK3CD PIK3CG PIKFYVE PIM1 PIM2 PIM3 PIP4K2B PIP4K2C PIP5K1A PIP5K1C PKMYT1 PKN1 PKN2 PLK1 PLK2 PLK3 PLK4 PNCK PRKAA1 PRKAA2 PRKACA PRKACB PRKCD PRKCE PRKCH PRKCI PRKCQ PRKD1 PRKD2 PRKD3 PRKG1 PRKG2 PRKX PRP4K PTK2 PTK2B PTK6 RAF1 RET RIOK1 RIOK2 RIOK3 RIPK1 RIPK2 RIPK3 RIPK4 ROCK1 ROCK2 ROS1 RPS6KA1 RPS6KA2 RPS6KA3 RPS6KA4 RPS6KA5 RPS6KA6 RPS6KB1 SBK1 SGK1 SGK2 SGK3 SIK1 SIK2 SLK SNRK SRC SRMS SRPK1 SRPK2 SRPK3 STK10 STK11 STK16 STK17A STK17B STK24 STK25 STK26 STK3 STK32A STK32B STK32C STK33 STK35 STK36 STK38 STK38L STK39 STK4 SYK TAOK1 TAOK2 TAOK3 TBK1 TEC TEK TESK1 TGFBR1 TGFBR2 TIE1 TLK1 TLK2 TNIK TNK1 TNK2 TNNI3K TRPM6 TSSK1B TSSK3 TTK TXK TYK2 TYRO3 ULK1 ULK2 ULK3 VRK2 WEE1 WEE2 WNK1 WNK2 WNK3 WNK4 YES1 ZAP70
